Paper: PMC13644498
Gene lists read by software from the paper's tables and supplementary files (Rummagene). Names were converted to human gene symbols, whatever the organism studied; row order is not kept.

Column: mmc1.xlsx-Table_S1-Table_S1_Primers_for_RT-qPCR
Genes (15): PRAMEF2, DUXA, KMT5B, PRAMEF10, TPRX1, GAPDH, LEUTX, MBD3L3, ZIC2, NANOG, SOX2, MBD3L2, ZSCAN4, KMT5C, DUX4
